Paper: PMC11415325
Gene lists read by software from the paper's tables and supplementary files (Rummagene). Names were converted to human gene symbols, whatever the organism studied; row order is not kept.

Column: 12672_2024_Article_1291.nxml-Table_1-Characteristics
Genes (10): C11orf86 TFR2 G0S2 VEGFA CYBB CKB EFNA1 TP63 HP HELLS
